Paper: PMC10104878 (part 69 of 99)
Source: Rummagene, which extracts columns of genes from supplementary tables. Genes are given as human symbols even where the study used another organism, and not in the table's order.

Column: 41419_2023_5788_MOESM3_ESM.txt--Unnamed_441
Caption: on five independent GBM expression datasets for all the human TFs [33] (Supplementary Table **S2**)  Supplementary Table S2
Genes (250): SCN8A RAB1B TRPV3 KLK14 DMBT1 NCF2 TACR1 G6PC1 IL11 LIN7B PTPRE CDK3 SPINK4 FBXO5 CCR3 PBX2 CEP41 PPP1R10 HYAL2 RRP12 MYBPC3 NAA35 UBOX5 TRAPPC9 CYP1A1 STX6 ATF2 KCNA1 AXIN1 GGT1 PCNA CLK3 C11orf42 KLK7 PLA2G6 GJD4 AGBL2 WDR20 RRAS CEP57 PLA2G2E DPF2 PCDHGC5 POLR1B CALHM3 CDV3 MUC3B IRX5 NUBPL ZC3H4 ARRDC3 NEUROD4 MYL7 APBA1 RERE KLHL35 SPATA31H1 CCDC170 ADAM11 EFR3B MOCS3 ZBTB37 MCF2 HTR2B NTSR1 PAK4 LRRC75B PTBP3 CALCA GIN1 PTH1R ANKLE2 HTR5A TLX2 PRKCSH SPN CXCL10 C2orf72 MCRIP2 POU5F1B SPIN1 IQSEC1 VPS37C SLC52A1 HBE1 PLK3 PTGER3 BMAL1 LPIN3 AMELY CEACAM19 IL32 USP15 B9D2 AKT3 TNFSF11 TBC1D20 DSC1 TARBP1 HCN2 ZNF615 MGST2 MAN1A2 NMNAT2 CCNP UBE2A HNRNPUL2 CACNA1I PIGZ PAIP1 CAPN6 FCHO1 GPR50 ZACN BSND MIEF1 SLC5A9 XK CNGB1 CCN6 DDX17 THAP2 SART3 WFIKKN1 FUT7 KDM8 BAMBI TSSK2 NR2C2 KLK10 WDR59 SUMO2 NOX1 CAVIN1 ZNF622 KLRD1 CDH6 NR6A1 ARHGAP1 TJP3 CTSS TXNDC2 CAV3 MMADHC GPR21 CYP2B6 APH1B HCN3 PELP1 FMO1 VCL ZNF93 RBBP7 CIITA PRSS54 OR51B5 SCGB1D1 TRADD IFT74 AMMECR1 COL13A1 P2RX1 SERPINB6 TSC22D2 TXNRD2 AKAP14 CLCN3 FUT3 SNED1 TRRAP EXOC3L1 SCGB1A1 SLC39A13 IFITM2 IQCF2 C8orf74 MASP2 BAIAP3 CCDC28B RNF111 REL VIP SFTPB COQ5 IL9 WWOX SMPX FNBP1L ATP6V1A WFDC2 HAVCR2 UBASH3B CARD10 SPRYD3 KIF23 SLC25A10 TPR ZBED5 SAMSN1 HAL LAMA3 MATN4 SLC22A1 PMEL PON1 SLC6A4 CLDN9 FOXB1 WDHD1 SEC14L3 HSBP1 TRPC1 MPV17L ALG13 ZNF510 PIM2 AQP5 LPAR2 DUSP7 AAK1 CNOT12 TLCD3B CHRNA5 IFNB1 FIBIN PLCH1 NEUROG2 MPPED1 GFRA3 UPK1B DLC1 ADIPOR2 KRT73 CCDC70 MMP16 STK3 SRCAP ZNF592 SLC17A1 PCED1B PAX2 KIF18B SYT1 CDC27 TSPAN8 TMPRSS2 CD37 UBE2E3 KRT32 OR2B6

Column: 41419_2023_5788_MOESM3_ESM.txt--Unnamed_442
Caption: on five independent GBM expression datasets for all the human TFs [33] (Supplementary Table **S2**)  Supplementary Table S2
Genes (254): IL36R CCDC134 SLC9A6 KPLCE FAM186B MAPK8IP3 EFCAB14 CENPC HERC1 NOAZFP MATCAP2 ALPI GRINA UPB1 PLA2G7 PIK3C3 SRSF3 DNM1 SPAM1 ZKSCAN7 HNRNPR RHOXF1 TRIM50 TRPS1 YIPF2 RPL23 ZNF516 CDC27 AMHR2 JDP2 ZEB1 TSC1 RAB3B HOXB1 ARHGAP32 PRDM15 FMO1 CROCC DUSP26 KCNIP3 NUP160 PRPF38B CD209 TNFRSF1A AMZ1 ZCCHC7 ATN1 ADAMTSL3 CIROZ SPATA12 GPER1 KRT17 CASP4 OR1E1 MOV10 ATXN3L TM4SF5 ARL10 NRCAM PAX4 GHRHR DNAJC24 FCRL2 BMP15 ABCB1 ORC3 PLPP1 KCNC3 CPXM2 LILRA2 MATR3 KRT33B USP27X CREBZF TMBIM1 SLC6A5 PVALB FASN PSMD10 ZNF414 POLG PHF3 IL36A ZNF609 YBX1 MUC5AC CD3E SMPDL3B UTS2R PSD LCN1 MUSK ASB4 IL17C ZDHHC22 VIPR1 ACO2 KRT84 PLXDC2 MAP4K1 AQP2 INS CACNA1H GFRA4 IDUA SSX5 SBNO1 CCDC146 CAT CLU MEX3A AGXT2 MRGPRX2 DCAF11 PDE1B PRDM9 NR1I2 THOC2 ADARB1 NCF4 POU1F1 ARR3 NPR3 RAB30 TTC27 PKP2 PLEKHJ1 ZNF3 P4HA2 NTF3 CASP5 HEBP2 SIX6 EVC HRG ANKRD31 P2RX2 SP4 CST7 AVPR1B HOOK1 MEF2B PPP1R37 EDEM3 GINS2 DEPDC1 TMEM35A PIP5K1A CHKB CCDC9B PNMA6A DNPEP OR8D2 EPHA10 PI16 MRPS17 HEXD C8orf74 TAGLN2 THAP10 KLHL22 NLE1 PLA2G12B HNF4A TYRP1 HMBOX1 HSDL1 AKAP11 C10orf88 PLIN5 PGBD1 FAH IMPG2 CARD11 ARFGAP2 ATXN10 IL24 FBP2 TNFRSF1B DNAI2 CIB3 CCN5 SRPK3 TF UPK2 ZNF175 DOT1L NTN4 CSDC2 RAD52 CFAP100 MYO1F FDFT1 P2RX5 NFKBID OSBP2 ABCG4 RHOBTB3 FERD3L DPF2 CHRM2 CTSE SCN10A COL6A1 NYX CYTH1 FCN2 EDC4 MRNIP PNLIPRP1 PDZD7 POLR3B SAFB PTBP3 SLC22A7 KIR2DS3 USP11 GNRH2 TNC SERPINA10 SLC1A3 EIF1AD GREB1 YWHAH SPPL2C CBARP SERF2 DLX6 RNF5 TNS4 TTN LMF2 HTR6 ACADVL CYP2W1 PLEKHG3 PRRG2 ZZEF1 SQSTM1 SLC1A6 RTBDN ZNF804A TLCD3B RBM4B KLHL35 SAP130 LYSMD3 C2orf42 PKNOX1 MOB4 GPNMB TM7SF2 AVPR2 MAP3K10

Column: 41419_2023_5788_MOESM3_ESM.txt--Unnamed_443
Caption: on five independent GBM expression datasets for all the human TFs [33] (Supplementary Table **S2**)  Supplementary Table S2
Genes (246): TNFRSF11A RELT KCNK17 BICD1 BPY2 CLIP4 NECTIN1 SLC25A42 HMGN2 USP2 SACK1H CDK6 SEC62 VRTN ABCA2 SEPHS1 APOA1 LZTS2 HIC2 NMRK2 ZNF79 GALNT14 CASR GARIN6 GH2 RIOK1 UBA2 PDK4 CSNK1A1 MAGEC3 APOBEC3G FGF8 JMJD4 SEMA4C NXF3 LELP1 SFTPC ZNF184 MDC1 ADAM8 FZD9 PLIN4 PAIP1 TBC1D5 PPP1R1B NSD2 SEC11A SSTR3 MIS18A PIERCE2 SIRT2 NECAB1 PIGW ZPR1 BICDL1 MUC2 CTSE SKI GPA33 AKR1E2 RASL12 SH2D1A CD6 MYO3A PLEKHA4 RCVRN URB1 WDR59 RCSD1 KCTD9 USP5 DLGAP1 ZNF442 NAMPT PLA2G12A CDK7 CHP2 FSCN1 STAB2 INSL3 SNX9 LETM1 DVL3 ATP6V1C1 PYY PRSS27 HTR1E SMARCA4 GRK2 PAGR1 PIK3CD POFUT2 ZNF764 COQ5 TNFRSF10C GLRA2 SLC8A2 WASF1 RBM4 SLC18A3 CBR4 GJB5 GPSM3 FLT3 FBXL18 ARMCX5 FGF16 C19orf33 ZNF300 RFC2 DMBT1 AWAT1 TSSK6 TMEM220 SPAG6 SLC9A7 OR1A1 TAFA5 ESR2 P2RX6 BBS10 CFH CRLF2 PBRM1 PRTG H6PD PHF3 VPS13D RAB2A HNF1B ANO9 AZI2 RGS7 SLC26A11 FGL2 REV3L ELK4 FANCL CDR2L DCT EML2 AGRP EPHA8 GSTT4 TACR3 ACRBP LUZP4 JHY GPR68 PLK1 NCF4 SPATA46 VSNL1 MYO15A ITGB1 MUC6 NXPE1 NTN1 TMEM63A IBTK CFB ETNK1 CIDEA TOM1L2 H1-4 MAP4K1 PURA KCNE1 NTSR1 ATN1 STARD7 MPZ TNFRSF25 SHANK1 ICOSLG NID2 DCLK2 PANX2 GGN TSPO2 ADCY1 TUB MAD2L1BP CTNNA1 B4GALNT3 SCAF11 KBTBD6 LLPH PCDHA6 INTS7 CAPZB R3HDM4 CTPS2 YIPF4 MRM1 MRGPRX4 NRXN1 EEFSEC SETDB1 SYBU HSP90AB1 KNCN RBM4B PYGL MBNL3 DSC1 GNAS ICAM3 KCNQ3 DENND2D MYL6B CA11 HAUS3 KRT35 HYCC2 ERICH1 PLA2G1B EFNA3 KCNAB2 HPS1 RBCK1 AQP2 INCENP ITIH1 C5AR2 TMPRSS4 AMBP SIPA1 OBP2A RPS11 FRMPD3 ALOX12B PRX ALDOB ANKRD16 TTI1 KSR1 PRB1 PRUNE1 SCIN FMO1 AFF3 CAMKV ARMCX1 POU6F2 GIMAP6

Column: 41419_2023_5788_MOESM3_ESM.txt--Unnamed_444
Caption: on five independent GBM expression datasets for all the human TFs [33] (Supplementary Table **S2**)  Supplementary Table S2
Genes (243): IDO1 GPR15 GABBR1 PELI3 CLDN1 SLC10A1 TEX28 LAIR1 CD8A BMP7 PRKRA KCNE1 TMEM169 RBFOX2 B4GALNT3 AKAP8 NLRP9 ATXN3L SIM2 ZNF112 INKA2 DHRS9 MTHFD2 ZNF24 MBD2 CENPQ TSLIG2 TFF2 NAP1L2 AFF2 SPEM2 RPL11 WDR1 CLCN5 ALX4 AKT3 ATP5MG MEIS2 UFM1 ZNF547 TINAG TUBB2A MYH14 ROR2 P2RY2 CDK5R2 DAB1 UCP3 CACNA1B ASB13 RRP8 TGM3 PIGT DEFB118 OR1A2 KCNH3 USP2 GSN ARHGEF16 NIPAL3 MAGEC3 IGFBP7 CYP26A1 GHRHR PLTP INTS6 MORC3 KCNJ14 CCN4 NTN3 MYO18B HTR4 DOC2B RABGAP1L KCNG1 DHRS2 NGDN PLIN5 CYRIB F2 KHDRBS1 VENTX PLLP MAPK3 PPEF1 ITGA9 L1TD1 MAGEL2 PRM1 CST7 DNAI1 LPO CLCF1 SPATA9 KRT36 FHIP2B GLYR1 ASAH1 ZBTB39 DOK1 SEPTIN4 DNASE1L1 GATM COL4A4 IL17A HTR3A GPBAR1 TBC1D22B CACNA1H LIMS1 TPRKB RFX4 SPAM1 OR51I2 CLPS MUC13 SMARCAD1 REN RBM4B LGALS3 ARHGEF1 RXYLT1 GFRA4 GPLD1 IRF8 ACE KLHL28 CH25H RSU1 CIC TUBGCP3 AFAP1 OXER1 TMEM267 SPEN GNB3 PALB2 PRTG KCTD20 FCGR2C CTBP2 RGMB PTGIR MAGI1 RUFY1 ADM2 RNF112 TSPO2 POU3F3 PLP2 SMAD9 ANGPT2 ZNF385D PRSS27 PHF14 PHLDB3 SLURP1 DDX52 CTDSPL LPXN ALPP SLC5A7 NRIP2 C3orf38 RNF10 MAGEH1 EVA1A PPM1E NALF1 LHFPL5 PI4KA LRRC49 PAF1 SSX1 ZNF382 ACTR5 PADI1 MOB1A RNASE7 NRL SLC13A2 MUSK GNG11 POLR3B CNRIP1 STK38 CA1 PPY GJA8 RPN2 JAK3 RNF6 ZNF614 OPRD1 ZNF32 IFNGR2 PYGL GREM2 PRTN3 CSMD1 NLRP7 CHCT1 PLEKHA6 PDE4A SLC4A5 ZNF180 HTR6 GPRC5D NAA11 MGAT4A KLKB1 USP12 SARNP MFNG YBX3 ZMYND15 SH2D6 GNAI3 ADCY6 SLC6A2 TNFRSF10D NSD3 EIF1AD PHF7 BCR MAP2 PRDM11 RHBDD3 ABCC10 CS MC1R ABCG4 PYGM UBE3A TNK2 MYBPC2 SERPINB12 CXCR3 SGSH APOA5 PRF1 NXF3 RHOB

Column: 41419_2023_5788_MOESM3_ESM.txt--Unnamed_445
Caption: on five independent GBM expression datasets for all the human TFs [33] (Supplementary Table **S2**)  Supplementary Table S2
Genes (247): NTNG1 ADAMTS20 LAMP2 LOXL4 GHDC CACNA1F TASOR TNNI1 TYRP1 CDYL MGAT5 GPATCH1 FLOT2 DNAJC4 CLEC16A TRMT2A INO80 DNASE1L2 CACNB2 NKAIN3 LTB4R2 WNT11 SYP VWA5B2 SHARPIN ZNF598 TFAP4 SF3B4 IGL HYAL2 IL17D RBBP4 NRSN1 BCAT2 CLPX GLP1R PBX2 LIPE CD151 CAMKK1 TBX1 STBD1 PPP1R13B URI1 TMC1 ARRDC1 KCNK7 TAPBP NPR3 CXXC4 KCNK2 PRKCI BICD2 SFT2D3 WDR93 SMARCD2 MYBPC3 INSL3 TRUB2 BAAT GLRA3 CFB TTC33 KATNB1 MAPK8IP3 AMZ1 TPP1 HES7 CEP76 ATN1 DLX6 RNF5 OR52A1 WDR5B C14orf180 TMEM14A GPX8 LRRC52 ANO9 MAFF LRCH4 RHOT1 IQGAP1 ITGB7 DSCC1 HGS CDH22 ACSM3 RHD H2AC4 POU2F2 GPIHBP1 GJA10 RMDN3 KRT5 BAZ1B FAM50A SKIL CIMAP2 FHIP1B TPRKB TAP2 ANXA9 GTPBP1 MYCT1 ZMYM2 SLC2A6 PTGIR HAAO CADM1 GJD4 FBXO38 CLDN1 KDELR2 LIG3 NOC2L RAB3B SPPL2B TM4SF5 AGRP DTD1 C11orf42 HDAC1 AFF1 RDH11 CD7 HNRNPC NIPAL2 CYP4F12 G0S2 COL11A2 LTA ATG12 ZNF763 GIP GLI1 TNFRSF13B B4GALNT2 STH TAX1BP3 SNRNP200 DAB1 FRY TMEM106A CD86 PPIA NSMCE2 TG USP45 PRAME DHX33 SPTBN1 TMEM100 CYLC1 TFDP3 OTUD7B KNDC1 SPAST FERMT3 KBTBD7 CDSN KCNG4 RAB7A SNCAIP NAP1L1 INCENP SFRP5 ADAMTSL5 AAAS MUC2 ADAM22 OSTC SNAI1 CA5B HSD3B7 TP53AIP1 RPS6KB1 REXO2 KNTC1 TRPC4AP CA7 UTP23 NYAP1 HPS6 RPL22 SLC4A2 MAP2K5 FAM32A MYL4 ST8SIA2 LYPD5 LRATD1 UCN NXPH3 DPH7 SLC26A3 CCDC38 CD1C KMT2A SPDEF RREB1 SH2D2A OPN1SW GRAP DLGAP3 UBE2I PDE4C GAS2L2 TBX10 TMEM92 KCTD2 SLC49A3 PNPLA2 URB1 CNGB1 EDA MORC4 SMC3 BAZ2A C6orf58 ESRP2 DKK4 MRPL22 RAB27A FXYD5 PRM2 ZNF30 FLT4 NUTM1 MYO10 THAP10 CCKAR ADCY3 TNFSF8 ZC3H8 CABP4 PPP4C AMIGO2 LGALS3BP BTRC ARL14 ZBED4 EIF2A TGM2 P2RY4 ZRANB1 PLEKHG3

Column: 41419_2023_5788_MOESM3_ESM.txt--Unnamed_446
Caption: on five independent GBM expression datasets for all the human TFs [33] (Supplementary Table **S2**)  Supplementary Table S2
Genes (240): CNOT7 TJP3 PPP1R2C UNC93B1 TRPV1 DYRK1B AFF2 COL5A2 GPM6A MAP2K7 KHDRBS2 GPR31 NOL4L PADI4 KLK2 RBMXL2 RNF112 GRB10 ARHGAP1 RPL23 TRPC4AP RNASE3 TPSD1 ELP1 TUB WDR74 SLC22A14 CEACAM7 BBS10 LTA CLEC4G MDK SLC28A2 ANK1 MAB21L4 HDAC6 SNX16 ACTR3 CTRB2 RAB3A CYP2A6 MYBPC3 PRAMEF12 CXCR3 OOEP PYCR1 PPP1R9B CLDND2 ATG3 RBFOX2 ZNF821 POLR2A POP5 SMC4 GLP1R PHF8 OR7C1 TEX261 THAP10 MS4A15 STK38 SDR39U1 LPXN MAP3K10 RGS14 CDC7 MYL7 SSMEM1 PMEL KCNMB2 LYLDT1 DLGAP5 MGAT3 GJA8 SNTB2 ZNF843 PCGF6 MESP1 CUBN MAST1 CTBP1 KLHL20 GJD2 LY86 AZU1 ULK1 PLA2G3 PYY PCNX3 PPP1R3F GPR27 BPIFB2 LCP1 P2RX6 ZFPM1 C15orf62 LMNTD1 USP7 TRMT61B NCK1 PLCL1 CASQ1 PDE6A YIPF1 BSG CDON APBB3 SCN2B RAB3GAP1 RPL30 GALNT17 ELMOD3 KIR2DL3 SGSM1 OR2H1 RUNX1 RPS23 RASAL1 EPHB4 DPY19L4 RSPO1 ACVR2A NFKBID LILRA4 PTGES2 CELF5 SOAT2 MRPL45 FANCA GLRA2 TAS2R9 TYRO3 NEU1 TJP1 ADAMTSL2 TRPC7 CECR2 PTCD2 KIAA1614 C11orf42 ABCC5 TNNI1 VIPR2 BCAT1 TNFSF12 ZDHHC11 NOX4 ADGRG7 PLA2G2D RNASEH2B ARHGEF4 MNT CREB3L1 AQP3 TM2D1 SFTPB SLC16A3 UCHL1 TM4SF5 PTPRJ KRT6B TRIM14 HNRNPD MEMO1 WDR72 RTN3 SH2B1 ADGRL1 TPO IGFBP4 SLC38A12 CKM ARMCX3 UAP1L1 SUPT7L RPS13 THAP12 PRPF38B PPM1B CARD11 TRAF7 PSEN2 FREM3 NXPH4 CDKL2 MORC4 STEAP4 PRND CCDC185 SPTBN4 IGFBP5 ZNF264 RASSF1 WNT1 BCL10 SERPINC1 PLEKHG6 DRD5 ALPG TMEM121B C11orf86 VDAC3 RORC GALP DHX35 PPP1R13L WWTR1 STRA6 ARAF EPS8L3 CD22 ZACN DNASE1L2 LAMC1 TMC2 CTSE DKK4 SPAM1 MAGEH1 BLVRB CYP2B6 ACTB ITPRID1 REEP5 GTF3A ACVR2B GK QKI ZNF592 DLL1 INSL4 CDIN1 SPIB CASR POLG ASPG INSL3 MAST2 VPS37A TMED8

Column: 41419_2023_5788_MOESM3_ESM.txt--Unnamed_447
Caption: on five independent GBM expression datasets for all the human TFs [33] (Supplementary Table **S2**)  Supplementary Table S2
Genes (246): TMEM115 GLUD1 H1-7 CCDC15 SF3B4 MAPK15 HKDC1 ATG4A FGF10 TMEM88 EXOC3L2 SYNE3 PRTFDC1 GABRA6 CXCL8 SFTPC CTSB CAPN9 AVPR2 VCX2 SPMIP8 CASQ2 FBXW10B CLIC5 MLN CARMIL2 ZRANB1 BSND CD84 CD86 TECTB PRPH2 LMAN2 P4HB LIN7C IGFBP7 IL3 N4BP2L1 TMEM92 CCDC186 PKN1 STRADA DENND3 ZCCHC7 SLC25A47 MUSK EDEM1 PPP1R2C RPL15 RAB11FIP4 SUV39H1 COX6B2 NAT8 RPL3 GK2 ZNF2 INSRR ZNF34 SPINK5 RPL28 PCMTD2 ARHGAP6 CCDC85B PDIA2 SYNGR2 KRTAP5-9 FANCL CXCR5 APBB1IP PCGF6 COL5A3 DND1 KCNN1 RLN3 OSGIN2 EDAR ANKLE2 KHK PRF1 LSS CABP4 ZSCAN1 IRF4 ANKDD1A CDK5RAP3 PDHA2 SLC22A8 ADGRV1 TRIM42 USP2 PLOD2 P2RY2 DNAH17 SERPINC1 CACNG1 SNX29 LYZL6 ZBTB11 PELI2 PSMA3 ERLIN2 ZNF606 DHX15 CDKL3 CASS4 CENPO IL36A CALD1 HNF4A SARNP APOL2 MYO18B GPR27 SNX4 TEX30 PAEP CCDC66 DDX3X COL14A1 RNF43 CACNA1C PRODH2 HSD17B2 LSM5 CEP83 TTLL6 ZNF787 CAND2 SLC6A4 FAT2 SACK1A HNRNPU VIP KDM2B PLOD3 UBXN11 PAQR3 CYP4A22 RHEX NEBL ANK1 TAF10 MED21 ATP2B2 SP7 SLC68A1 SPRR2B GRIN2A CFAP74 WDR24 GCH1 ESPNL ADAMTS7 COX4I2 PCDHGA3 CNFN PADI4 LMAN1 FAM174B CDK15 PNLIP PRDM1 XRCC4 MPZ RNF112 SEMA6B CMPK1 GNAT1 NYX CASP10 LLGL1 CALB1 CD37 PLCE1 SH3GL3 TAPT1 GJA9 KALRN GPATCH4 RCVRN DCLK2 ZBTB32 OPRM1 MELK CCDC60 TMEM184A RNF39 PLA2G15 MAK16 TRIM54 TRIM29 RPS6KA4 HEATR9 FUT2 CYBB BRF1 RCE1 RS1 RAB6A LTK DCPS LSM8 SLIT3 GPER1 P2RX6 PTPN1 FERMT3 HMG20B RAB33A PGAP6 LIN9 WNT10B RING1 KRABD4 METTL16 FAM168B MEMO1 ZNF93 RNF34 OPTN HAO1 HMHB1 SLC6A14 CD96 TSPYL2 ADM2 ANAPC13 TBL1Y RANGAP1 IGF1R ZNF436 SHOX2 LRRN4 TERF2 PTCRA ALPG RPL27 SPIB TNNI2 KLK5 TMPO ARHGAP4 SAFB VIPR2 TBC1D15 PTPRT

Column: 41419_2023_5788_MOESM3_ESM.txt--Unnamed_448
Caption: on five independent GBM expression datasets for all the human TFs [33] (Supplementary Table **S2**)  Supplementary Table S2
Genes (241): AVPR1A DEPDC1B YBX2 MICU3 NIFK SOX2 CDC42BPG NPPB RAP1A NHERF4 RBMXL2 CYP2B6 VWA7 LUZP4 DTX3 THBS3 NPM1 SYPL2 GPATCH2 CLDN2 LENG9 MYO10 FBXW2 MLXIPL SLC4A1 SERPINE1 EIF4G2 SLC9A7 SHOX PTCH1 TSSK2 CD3D GLUD2 PRSS53 SCO2 ZNF213 RPAIN MLKL IL1R1 PARD3B HMGN3 HP1BP3 ETNPPL PAPPA2 DNAJC6 GJB3 CXCL11 CALCA SBF1 FAM110B EIF1 PALLD RRAD TMEM79 ABHD1 RHOT1 INCENP GSTT4 CACNA1E TNS4 HAUS5 RBM11 DNTT SLC39A7 ZNF34 P2RX2 PRDM1 LSM14A LAIR1 TMEM209 KSR1 POF1B NKX2-1 AOX1 OXER1 OXT TNFRSF25 TNXB NMRK2 TAGLN2 RIC8B KRT13 TRMT13 RPL3L STK38 DDC APAF1 C1orf115 KIAA0753 HOXC5 SIGLEC7 FAM178B ATP11A SMARCD1 SLC6A7 NEU3 BDKRB1 TSC2 RAB3IL1 RIMS2 EXTL3 STX3 PLEKHM1 KRT3 SLC26A1 CENPB TCF3 KHDRBS2 KRTAP4-1 PDCD2 RAC3 SGCA PDXK LY6G6C CASP8AP2 CD5L SPO11 DAO RHAG YJU2 PLAAT1 SNX27 PCNT GPX5 ADAP2 NLRP5 IL22RA1 XDH PARP4 KCNK3 ODF1 THRSP THNSL1 PTGES3 TRIM48 TSNARE1 DNAJB12 ITGA2B PADI4 TNC DNAJB2 FUT3 MAPK11 ZC3H15 TRIM62 MAPK14 RCVRN KRT74 RPL34 SYDE1 TERT ZNF711 ALDOB KLHL31 UBXN11 PRDM11 OTUD7A SIDT1 SEC24D ABL2 GABRR2 BICDL1 DRG2 STXBP6 ZNF280A SPINK2 TOM1L2 BRSK1 SH3GL2 ZNF704 CXCL17 BAAT PLIN4 GRIN1 ADA CEP70 RPGRIP1 SSX1 GSTO1 OXCT2 PTH1R ITPRIP BSPRY ABI1 DUS2 NTNG2 SPINT3 CDKL2 MAPK12 ZSWIM6 MC5R IHO1 ASCL1 NECTIN1 GTF3C4 ANTXR1 SBSN TRIM29 GJB4 DKK3 PERM1 ARHGDIB NANOS3 KCNQ2 TEX38 POLR1B LCAT APOL6 PAX6 EXOC3L4 DOK4 B4GALNT3 KCTD3 ZNF232 ARHGAP35 PGLYRP4 MCTS1 RASAL2 RPL4 RRP1 CDC25C NBEAL2 SFT2D3 SLCO2B1 C11orf86 CAV2 VSNL1 KLK12 ALOX12 ARHGEF2 BICD2 KBTBD2 GRIP1 DCAF8 KIF22 PRDM9 WFDC2 CDK2 ABCC9 MLN G3BP1

Column: 41419_2023_5788_MOESM3_ESM.txt--Unnamed_449
Caption: on five independent GBM expression datasets for all the human TFs [33] (Supplementary Table **S2**)  Supplementary Table S2
Genes (243): SLC9A2 PRG3 UBR4 CHD1 TBC1D21 AIPL1 ATP6V1C2 MEX3B TRIM25 HHIPL2 AFG2A NPPC SEC22B CHD6 XPNPEP1 BDKRB1 ZBTB33 MTNR1B MBD3L1 PTPRN2 ZNF74 COQ5 NUP133 CNGB1 RTKN GAD2 RPL13 KCNA1 C1orf105 EPB42 B3GNT8 SLC22A1 TEC SYNDIG1L PERM1 CDSN OGFR AGAP2 CTAGE1 INSRR F2RL3 RELN TPGS1 NUP50 GNA15 TRIM3 TIMP1 CRYGC CSMD1 RPS20 ARHGEF17 HSPA6 RBBP8 TAB1 TSEN2 ETV1 FUT7 ZC3H12B GPATCH1 MMP11 SNED1 NKX2-5 COL27A1 GNG13 ENTPD7 TGFA HTR3A IRGQ MUC4 FKBP9 SYNGAP1 TADA3 SPRED2 GCSAM YBX2 SMIM11 RSPH6A SPATA1 DRC11 SOHLH1 NUP88 DHRS3 CAPN1 HAPSTR1 PCDHA10 PRKACG DYRK2 MAGED1 NGB A4GNT NEUROG3 FBXW7 FOXN4 TSPAN7 CD33 TP53TG5 SCT GOSR2 ABCC12 DIAPH1 SPATA46 PAOX CPNE7 GDPD1 SSTR4 ZNF503 RAB7A ZNF605 GJB5 H1-1 DPM2 FAS PRPH2 LIMK2 ADAD2 RPL19 CRTC1 KCNB2 CTSZ ADAMTSL4 AGRN TSR3 PDZRN4 GRIN1 ACTR6 LRBA PLEC KLK10 ZMAT1 NUBPL ESRP2 CLDN6 RASGRF1 HCN2 ITGA9 CLEC4A ODC1 TTBK1 KCNAB1 BCL2L15 MYOZ3 LILRA2 MAGEA11 RGS12 LY9 CPQ PON1 ZFP64 MRTFA CTAG2 MFF PRDM10 VSIG1 TMED8 SLAMF8 ZNF14 POGLUT2 OLIG2 ZC3H7B CDYL CD81 TIE1 GTF3C3 MC2R C8orf76 HTR4 MPPED1 ANGPTL3 NPEPL1 PCLO CPZ XK SLC25A14 STAB2 WDCP BUD31 TAS1R2 LGALS3BP GSTCD TGM6 DUSP26 SOCS5 GJD2 KRT17 ZSCAN10 TMEM252 CELA3B L1TD1 PRKCI ACVR1B SOS2 KIF25 SOAT1 DDX25 MYOF TSSK3 PGC CLOCK PMF1 RAB17 TP73 VGF GREB1L TTN CD1B SRSF1 DOC2A OPRK1 HNRNPA1 SBF1 TRAPPC3 BIVM PNPLA2 KLC3 NDRG4 CYP2C19 UBE4B EEF2 ZNF304 MTERF1 ALPP ATP13A3 TSN CSHL1 RAP2C FCN2 FBH1 EMP3 ISLR2 ERGIC2 ZCWPW1 IFNL1 RIMS3 MAP2 INPP5J SPINK4 CYP2D6 CHRNA10 FHIP1A ARL15 C22orf31 TJP3 APOL3

Column: 41419_2023_5788_MOESM3_ESM.txt--Unnamed_450
Caption: on five independent GBM expression datasets for all the human TFs [33] (Supplementary Table **S2**)  Supplementary Table S2
Genes (230): IL10RA ZNF14 HLF LIN28A INO80B PCDHGA11 ATOH8 DSTYK PFKFB1 SNRNP70 MAP4K4 LTV1 RHOH PAAF1 CTSD LYPD3 ZNF830 KCNC4 SIPA1L1 S100A7 IL2RA IZUMO1 HNF1B LPO CALR CA11 RPL10A PARD3 GLP2R KCTD13 FAAP20 RLBP1 TPSG1 TIMM21 C8A MVP FAM133A CAST GLP1R SCN2A COL6A1 BAIAP2 TLN1 IL1RN ZNF669 CAVIN3 CCNB3 LRRN1 TAF1C MTARC2 HOMER2 RPL15 PTGIR PEX1 MAST2 ALDH1A2 BTBD16 POPDC3 SPINK2 PPP1R9B HSPA12A NCLN YAE1 STAB2 LAG3 PAX3 KCNQ1 WEE1 PPP1R13L B3GALT1 ITGB3 RGL3 EPO TMEM97 RPAIN RNF8 CHORDC1 DNAJC5G PHTF2 RSPH6A ZNF384 FBP2 PRR13 CATSPERG UBE2E3 PHF6 TEF ZBP1 DUSP11 KCNB2 HBS1L GPC4 RNASEH2B TIFA NDUFA2 LPIN3 TNFRSF25 SPACDR DOC2B OTUD7A ITGB1BP2 TASOR2 NPAS3 CD99 GRB14 CPNE7 CDC20 LIG1 ZNF169 ZSCAN12 TPSD1 CHTF18 NPFF DOK1 CSRNP2 DDX51 VPS11 HNRNPU OR11A1 SPINK5 DNAJC4 CDC20B TTLL10 TMEM50B FAM178B PGC ABCB8 CRACR2B PGR GRM2 DHX16 RBBP4 UGT2B15 FIZ1 SOS2 SEMA4A KCMF1 PINK1 PREX2 HSPD1 GDAP1L1 CRACDL THOC6 RSPH14 RBMS1 TRMT10A PPP2R5A ADRA1B NFKBIZ COG5 ZNF507 LRTM2 GDPD2 LTB PRLR TSHZ1 KRTAP4-6 GPR174 SFTPC BMP15 KLF15 CD1C BAX MVK ABHD17B NECTIN1 CDC42BPA DISC1 AFF2 NR1I3 HAND1 SLC7A7 GARIN3 TMPO ZC3H7A PDGFB GRB7 SSX3 AIFM2 COL1A1 UBE3C GPR68 PCDHA10 CACNG4 PLXNC1 LARP4B TEKTL1 PLA2G10 KRT84 QSER1 OXCT2 PSMA7 SF3B1 CD53 PCOLCE MMP3 DEFB121 ZNFX1 RCC2 RSBN1 UBL3 SMU1 TONSL HGFAC DUSP26 RXFP1 HNRNPM IL18BP KCNA2 PBK KANK3 BCL7B NR1I2 H1-7 B9D1 PER2 ZFP36L1 CCDC93 ANKEF1 GRM3 SRGAP3 SPEF2 COX10 PROCR SMAD6 PPP2R5D OXT MTHFD2L NCBP2 SAG

Column: 41419_2023_5788_MOESM3_ESM.txt--Unnamed_451
Caption: on five independent GBM expression datasets for all the human TFs [33] (Supplementary Table **S2**)  Supplementary Table S2
Genes (234): GHRL FRAS1 SLC1A2 TIGD5 KCNQ2 COPZ2 RNF149 CILP NOP56 KARS1 CALR SMPDL3B CDYL PLEKHA4 RREB1 ZNF529 FBXO38 NUMB SYT12 PNPLA7 PPT2 NIPAL4 RLIG1 CNIH4 DNAJA1 AMBN RFC3 CHPT1 PPP1R2C ZNF222 CTSB PAEP COMP IGSF8 GNL1 MARK2 SCO2 SLC10A1 MMP2 ZNF768 GRIA2 DLK2 MC2R DISP1 OSGEPL1 CCR1 AMN ZNF227 HDHD3 PRODH2 JUN ALPI RGS10 ZNF577 IL1RAPL2 CALU PHLDB1 CCDC88B STARD8 ABCB9 ZNF473 CNNM1 CLPTM1 GRM1 POFUT2 ALS2CL SPDEF KCNC3 ADAD2 GLRA1 RCOR1 TMC7 ECI1 BCR PRKCG CBL CNIH1 CSPP1 PRAME LILRB1 EFHD1 GFOD1 GTF2IRD1 DERL3 CD74 PRR23E LRRC40 SPACA7 RPUSD1 GNS RUNX2 IL13 ASL OR51E2 YTHDC1 SMARCE1 FMR1 HOXC12 AXIN2 CAMKV NIPA1 RHCG TRIM2 TRAF5 GPHA2 GJC2 DEFA4 C5orf22 NGB ING5 CASK APOBEC2 EXTL1 ACOT11 PSRC1 SH2D1A PAX3 TRAF2 CTDSP1 SYCN OR12D2 SLC22A13 DSC3 SH3BP1 PPP1R9B PSKH2 NTN1 NKPD1 PCDHA5 NGF PGAP4 GRM8 KCNK4 UBE2R2 MPO TMEM185B RMND1 CLCN6 PLXNB1 TRA2B SCN5A SFTPC TMEM35A GPR50 SIGLEC7 KCNH3 PIGL VAMP3 PUS3 SLC22A6 ZFX ASTE1 SFXN1 GNG13 FHOD3 CREB3L3 MYF6 CCNT2 CCN6 SYNGR4 TRIM17 COQ5 SNTB2 HFE SIGLEC16 URB1 ZFTRAF1 MYOM3 TMC5 KLK11 ARR3 SLC35A2 PLPP5 TCF7L2 KIF14 GAST ADAM7 CEP89 AHCYL2 ATP2A3 TTC39A GDAP1L1 ALDH1A2 AKAP7 PRSS2 ZC3H12B ZNF445 CDC14B PRKCE PCBP1 IL10RB SLC22A1 GYPA TMCO1 DDC ASPHD1 RUVBL1 PLAAT1 PTPRO AMPH MMP21 PAX8 CUEDC2 CIAPIN1 WNT1 NKAIN3 SLC25A41 ZNF654 TFF2 DPEP3 TRAPPC10 IGL LRTM1 ZNF609 SPP2 PRDM6 SMOC1 FSHR LHCGR KIF16B SBNO1 SGCA ITGB6 HTR4 TMED8 PRM1 LALBA ACACA MYBPC3 CCK PLEKHG3 SFTPD CYP2U1 PIGO

Column: 41419_2023_5788_MOESM3_ESM.txt--Unnamed_452
Caption: on five independent GBM expression datasets for all the human TFs [33] (Supplementary Table **S2**)  Supplementary Table S2
Genes (236): BCL2L2 AFF3 EDN3 PMEPA1 ZNF366 SEC14L4 TRAF4 SPP2 CAV3 ZEB1 TAS2R10 PRDM11 CCDC70 LTB UCK2 APOOL CABP5 OFD1 SERPINB7 HBE1 SLC5A5 TMEM214 HHIPL2 MGAT5 LCT PRLR RTN4R ZNRF4 SLC25A47 NEURL1 SMG7 CELF3 CLEC1A GPX5 OR1A2 KRT23 PHF6 SCYL3 PRPF39 IGSF9B DCLRE1B GPR25 CCL21 CUEDC2 MED17 GLT8D2 GNA11 UNC5B HINFP SHH GSTA4 SLC24A4 NPC1L1 KCNN4 BUB1 WFDC9 AKAP12 MYBPH OR1F1 TMEM128 LEMD3 CAPN9 KTN1 AIRE SPRR1A TCF3 PARP16 SLC13A4 TM4SF4 ICOSLG LCE1E CYP4F2 NCR1 SSX3 TRIM28 EMX1 KRT85 ZBTB40 TPSD1 PON3 THAP1 PDCD1 C16orf82 PXN SPHKAP DIAPH1 TMEM109 G6PC1 PNMA3 PIGF ATXN7 SNCAIP MYO1E RCAN3 CHAD NAGLU ZCCHC10 DYNLT1 GPRC5B DGKQ MALSU1 CCR3 GCA NXT1 TRANK1 SPMIP8 PLEKHA8 CPN1 BACH2 GRID1 ATP2C2 GPD2 DDX54 IFNW1 SLC52A3 HSPA6 PIK3C2A RPL17 TRAM2 YES1 PRM3 STATH MYOZ3 CCKBR CXCL17 AMMECR1 ELOA2 MEDAG LRRC4 LRP6 FUBP3 GRM2 SLC25A42 RRAS STK32C GPR63 NTRK2 CDH5 MRPL45 TRAP1 RPL19 CYTH4 MAGEB2 SNX32 CCDC92 PIK3C3 EDDM3A ILF2 ASIC5 RAP1GDS1 FNDC8 THBS1 FIBCD1 EMP3 TFE3 AP1G2 SLC2A13 RWDD2A SLC30A3 PIGR RNASE4 SMC4 PCDHGC5 BMP8A PDS5A ZNF771 TFF3 PF4 HIC2 PPIL6 ATP10A LRRC45 KIF15 CRYGA DNAJB14 KRT81 KLK13 CEP41 FABP6 TEX44 KAZALD1 NF2 FBRS RTBDN RBM26 PAAF1 NGB DLG1 DYNC1I1 PIN4 FBP2 RXFP3 RELT MSN KHDC1 STAB1 SLC39A14 SOX30 WDR20 PRM2 MAN1A1 POFUT2 SRC ANGPT4 ARSF IL15 OBSL1 MRPL41 DOK7 GRK5 CNOT3 TNRC6C CNNM1 KLHDC7A PCDHA6 SRD5A2 CER1 LRRC4B APBB2 ITGBL1 CACNA1F ZC3H8 YBX3 GAST ISLR2 GYPE F13B ATP8A2 DRD2 IVD KLK2 ARRB2 KANK3 TXNDC5 C2orf72 ATXN3L

Column: 41419_2023_5788_MOESM3_ESM.txt--Unnamed_453
Caption: on five independent GBM expression datasets for all the human TFs [33] (Supplementary Table **S2**)  Supplementary Table S2
Genes (239): SLC29A1 PIK3R5 LRRC3 NAALADL1 RBM4 BPIFB1 NUP58 AKR1E2 RGS7 LEFTY1 H2AZ2 MAGEC3 RETREG2 GOSR1 KCNV2 STIL GTF2E2 KLHL35 MPDZ ZNF324B AMN ILDR1 CAMK2A EWSR1 CFB TIMM44 RAD51C THRSP SH3BP5 RAPSN COX7A2L KDELR3 CYP3A5 TREH DENR ARHGAP33 TP53TG5 PRSS33 OR2B2 CARD16 ITIH3 THOC1 STAU1 PRLR PYHIN1 TMEM60 TFAP2B TAAR8 GPR32 LILRA4 IPO7 TGIF2 ISG20 KLK2 RWDD3 THAP11 GRIN1 SPRR3 ONECUT2 ARMCX1 ECHDC1 BSPRY PLEKHF1 CORO6 BHLHE40 PCOLCE HTR1A PFDN4 ALDH1L2 NPHS1 LGALS12 PTH1R SLC11A2 MAP3K9 TRIM51 IL1RAPL2 PAFAH1B1 TRPM3 KCND3 RHOQ LPCAT4 C10orf62 PCDH12 VAPA NDUFS7 SMAD6 RGS7BP TMEM252 CACNB2 PIKFYVE IGSF22 CRLF2 BKGD DNAAF1 SLC22A14 TCF3 WFDC12 AGFG2 AMHR2 CD84 ZBTB10 CD160 MVP TAPT1 ZNF410 NEK1 APC2 IVL PRR19 DNAJB4 NTAN1 S100A5 HTR6 PRDM15 MYOM1 PDE3B PROP1 EPN3 IRF2BP1 RPL22 CCR4 ZSCAN2 PIGR PDK2 NFATC2IP PCDHB8 RSPO1 KRT9 RALGPS1 GTPBP8 ECI1 CENPQ CALML3 MMP14 TGM3 LRRC43 SNRNP40 IL18RAP EGR4 FUCA2 ZC3H14 TAF1 OLA1 GRM4 EZR UPF1 WWC2 JRK GFOD1 MS4A2 TMEM94 PCDHGA9 CSMD2 PRDM9 PADI1 ASXL3 MUC4 MOSPD3 SPX ZNF559 MAPK8IP3 DSC3 SSTR3 PJA1 GLYAT HSDL2 ITM2C PDE4A GALNT1 FBXO38 ITGA5 SPAG8 ANGPT4 HACD4 DPYS HTR4 CPXM2 FLOT1 JTB HMGCLL1 OR3A2 LILRA1 C2orf68 CCL20 ANGPTL3 CCDC6 ITGB3 CDX1 NKD1 CNGB1 ATP1B4 ELK3 ARID4B XPOT LDHAL6B PDE6G TTLL10 RNASET2 STRN GLYATL1 ASCL3 SRC DBH PIANP APOC4 SPP2 GFOD2 SLC12A7 SLC6A12 BSN SLC1A7 PTPN1 NES UNC93B1 HSPA1L TRPC3 NUP155 TGM2 INSL3 GBA3 KANK3 ST6GALNAC5 FDPS WDR1 MYL1 RPS6KA4 PROZ UNKL CBARP ITGA4 GLYATL2 ELANE LNP1 MAML2 THAP2 USP20 MUC5AC RIOK2 ESR1

Column: 41419_2023_5788_MOESM3_ESM.txt--Unnamed_454
Caption: on five independent GBM expression datasets for all the human TFs [33] (Supplementary Table **S2**)  Supplementary Table S2
Genes (240): FMNL1 DUSP26 SLC8A2 ERBIN ORAI3 HADH PKLR BBS9 APOA2 SLC66A1 STX11 CLU GDF5 SAXO4 FAM47B GMPPA NOSIP MEIOB LEFTY1 FOXO4 TSHR B4GALNT3 CST5 EXT2 NPR1 OPTC DLEC1 DEFA4 PIP5K1B ZNF512 TUT1 MUSK NOD1 CDK5R2 ARVCF ELP1 NETO1 SH2D4A ABHD8 RHO PUS3 CATSPERG SSTR4 MEST LARGE2 OR2F1 SLC13A2 TRPV1 TREX2 STPG2 TRIM31 CD5 PDE11A PAQR6 TUG1 KIR2DL4 RNF207 FUT1 CIRBP SENP1 ENPP7 CDX4 IDH2 RBL2 MAD2L1BP GLS WFDC8 ERAP1 NECAB2 SAMD14 HAND1 COQ10A SARDH SLC26A3 BRCA1 TRAF3 TCP1 TEX38 STK11 SYT15 KCNG3 PDGFB AKT2 RPL24 DHX34 RPA2 LPP RECQL WARS1 SPATA25 HOXC8 NFIL3 PCSK9 TTLL10 CDH23 IL37 AHSG CST8 RBM47 ADAM20 LHX6 ASB2 LSM14A SH3GL3 MDGA2 CDR2L RASGRP4 TMEM92 GSTA3 YBX3 IDUA CCDC15 CARD9 YTHDC1 TSSK2 IGL NXN CASKIN1 TNFRSF4 KLK12 MTARC1 ASIC1 DNHD1 KLK13 RUNX1 CFAP410 ABCB7 COL6A2 VN1R2 RILPL2 EEF1D ATRAID ADCY2 TRIM7 SURF4 PIP5K1A DNAJC24 RPS14 GRK6 SMURF1 GGCX FBLN1 PRPS1L1 YPEL1 EXOC3L2 BFSP1 MIP CFAP74 SIM2 HOATZ GRM5 TCL1A MMAA OCA2 SLC25A21 DNAAF1 KLHL22 SERPINA4 TLR8 HNRNPC EPS8L1 NTN3 MUC2 PDLIM5 PPP1R17 ZNF32 PPIC RFWD3 SSTR5 NUP205 PRKACB MEFV GLB1 PCYOX1L TH TNFAIP2 KLK7 MN1 SFI1 HSDL1 SLC25A41 ACTN4 VMP1 SCLY STAT2 CACNG8 PRPH2 QKI SF3B1 KIAA0408 SP3 NRP2 APOA4 THRSP PTGER3 YIPF2 GKAP1 CALN1 MLIP PFKL UCP3 STON2 AKAP8 MAK16 IKBKE KCNJ3 FRMPD3 SULT1B1 SPMIP6 KLK5 MICAL3 ATP10D SULT2A1 ZBTB44 CA6 ITGAM GML TCF25 C11orf16 DUSP21 LEAP2 DCHS1 COL2A1 MAPKAPK2 GPR55 JAK3 KMT5C YAP1 PKM CLEC2D MAP3K10 FBXL15 PRG3 RNF111 GFRA4 MTERF3 HIRIP3 OARD1 SLC45A3 VBP1

Column: 41419_2023_5788_MOESM3_ESM.txt--Unnamed_455
Caption: on five independent GBM expression datasets for all the human TFs [33] (Supplementary Table **S2**)  Supplementary Table S2
Genes (247): REPS2 SAP30BP ZNF555 CNTNAP4 PERM1 CEACAM3 PPP1R2C LENEP RAD9A CCL17 SBF1 SERPINB13 DUX1 ARHGAP9 RABGAP1 OPN5 SDC2 CSF2RA PTCH2 PRRG2 BANF1 ALG5 HSD3B7 CRACR2B EPO MAP2K2 RALGPS1 CCN1 SLC17A4 SORBS2 GLRX3 EFCAB7 TTN CXCR3 SLC25A42 PEX5 MVP AIPL1 LTA4H CR1 AIDA SLC2A5 KAT6B CYP2F1 SLC25A37 SMARCD3 RPL15 ARTN TAAR5 GABRB3 ZNF512 NKX2-2 KCNJ4 ACADVL GMPPA MAP2K6 GUCY1A1 KLC4 PLAAT2 TRPM1 SOX15 ALG2 DCSTAMP PDE4C DLX4 FAM171A2 FBXL6 SPAM1 SYNE4 ST8SIA2 SEMA3D DPH5 ITGB2 TTC22 OR2B6 BTF3 KCNH5 WNT2 HTR3C SARDH ZMIZ2 GTF2H5 GPRC5D CNN2 GUCY2F JDP2 GPR27 CACNG7 TTLL3 TRIM56 UBALD1 DCAF7 PFN1 WWTR1 PTGER4 UPK1B ZNF397 FZD9 CAMK2B GCC2 SYT15 FAM110D SPTLC3 SMARCA5 TRPC5 RFX7 KRT73 TPD52L2 DNPH1 RAB40AL CDKN2C TSGA10IP BUB1 SMCHD1 RAB8A RRBP1 PDPK1 ALX4 CYP2W1 RPL27 PDE11A C1orf115 LRTM2 RAB11FIP3 TKTL1 PKP1 HOXC12 MAPK3 TBR1 SLC35D4 RRP1 ZNF787 C11orf58 LRRC18 ELF4 AGO2 MDFI GNG13 LKAAEAR1 ADAMTSL1 UPK2 ARMH3 OR2J2 CAPN11 MCEE CDC25A PVR TACR1 TNRC6B KLRD1 MRPS12 SSX5 WNK2 INTS2 SCNN1G SPMAP2 ATP10A TUBGCP3 BCAN CMA1 PKP3 PID1 MAP3K9 PCDHA9 RGL1 ACTL10 CASP12 DAPK3 POGLUT2 BMP7 CALB2 LTB4R CATSPERZ GFRA4 MRFAP1 GUCA2A DNAJC12 EXTL3 HPCA PPP1R3F CTRB2 KRT33B SIGLEC6 DENR CALHM1 MVD ORAI2 C8A MMP14 CASP8AP2 FAM120B DNAH3 OPA1 KCNK16 HCN2 LAMA2 NR1I2 DENND3 LPCAT1 H2AC4 RIMS2 POGLUT1 KCNJ1 SASS6 HNF4A PDE5A HRH2 CNR2 TNFSF9 VAMP8 ZPR1 XPO4 TNKS2 RETREG2 GUCA2B ADAM18 ZNF571 MTHFS PGRMC2 IL4R PLXNB1 NCR2 DIABLO TRAPPC12 MAP1LC3A LRCH3 ZNF23 SYT7 DNAH11 PLXNA4 USHBP1 PRR16 C20orf141 NDFIP2 PRSS16 NLGN2 VRK1 PEX12 IGHMBP2 ZBTB7A GPR35 PRKACG IFITM3 CACNA2D4 PRP4K TOP2B MROH2A

Column: 41419_2023_5788_MOESM3_ESM.txt--Unnamed_456
Caption: on five independent GBM expression datasets for all the human TFs [33] (Supplementary Table **S2**)  Supplementary Table S2
Genes (235): FARSA MMP11 RAB1B RABGAP1L IFITM2 CDK2 FEM1C OGFOD2 AVPR1B ANKRD33 RUNX2 LAMA4 BNC1 TM4SF5 ANXA9 LAMB2 RAB11FIP5 OR3A2 FAM3D NOL10 DNAJC4 KDM4A HTR1B BUD13 ALOX12B CCDC172 P4HB DYRK1B ALG9 DESI2 TNIP2 NXPE1 SERPINB7 CD8B SAP30 AAMDC CSNK1D INPP5B SLC6A11 ACD RNF207 RPN1 ZCCHC3 SLC27A2 SPDEF CARD18 RRN3 MOB3A TESMIN CEP290 CTXN3 PLEKHG3 NR1I2 RPGRIP1L PRLH YPEL1 KIAA0408 C6orf58 C7orf25 WHR1 TSEN2 RUNX1T1 BAG6 FIBCD1 CELA1 ZNF224 ZNF592 ABHD17B KCNJ6 DZIP3 SVIL GPR21 NFE2L1 NHLH1 GUCA2B GNMT PTPRU SLC22A8 MYH1 VSTM4 SCYL2 KLK2 RTL10 CREB3L1 DMPK HTR3C PDLIM4 PDE7B MYH7B HSPB1 CDIN1 ZNF343 RSPO4 BAAT PFKFB1 IL12RB1 SLC6A2 HECW2 KCTD12 AKT2 THOP1 CELA3A PRRG3 GUCY1B1 MAPK8 BDKRB1 NUP214 VPS26C STAR NDOR1 IL15RA OSBP2 CTNNAL1 CACNA1I TMPRSS15 HAP1 LDB1 DNAJB1 NT5M CELA3B PERM1 KCNG4 C5orf46 GFUS GSTK1 HCRT KRT14 SMG7 PIP4K2C SHC1 TRPM5 GUCY2D PRDM12 CALHM1 ARHGAP28 IBA57 ACOX1 FZD9 CCDC70 CTDSPL2 HCFC2 LIM2 TMEM102 WNT11 SLC35D1 TAPBP ST8SIA3 TSKS CKM PRTN3 PAQR3 LRP12 NEMP1 PPP2R3A TMEM151B PAX8 CALML6 MUC5B B4GALT3 TJP3 CCDC22 COLGALT1 MCF2L HPN INTS6 MADD FBXL20 CCL5 TRIM8 CBARP BGN DUOX1 CEP68 PSMB1 MYBPC3 RNASE1 FCER2 PIP5K1B TRIM36 C20orf204 ZNF577 SGCB DNAH3 DYNLT2 HEATR1 PLIN4 CALN1 NME3 SACS LGALS14 ATL1 RGS14 DENR CSH1 RIMS3 SEMA4F ELOVL3 KANK3 SIGLEC5 SHANK1 CDHR1 CCDC138 TNFSF14 ANKRD24 RAP2A RNASEK DIRAS2 ZNF559 HTR4 ZHX3 XPOT MS4A4A USP47 MEGF11 SPAG6 CNDP1 CAPG RPS3A FCN1 USP2 ZNF100 PKP3 EIF3H SLC52A2 PCP4L1 RPL30 TARP ZNF112 FGF17 LTBR MED17 PUM1 CDH15 SUMO1 FAM186B
